Paper: PMC12117772
Source: Rummagene, which extracts columns of genes from supplementary tables. Genes are given as human symbols even where the study used another organism, and not in the table's order.

Column: 12859_2025_Article_6161.nxml-Table_6-HGNC_symbol
Genes (10): BIRC6 CLTC DYNC1H1 HUWE1 MACF1 MAP1B PRPF8 SPTBN1 UBR4 ZBTB20
